Paper: PMC7662794
Source: Rummagene, which extracts columns of genes from supplementary tables. Genes are given as human symbols even where the study used another organism, and not in the table's order.

Column: ijms-21-08014.nxml--Human_Homolog
Caption: proteolytic 26S complex composed of two subcomplexes: 20S core complex and 19S regulatory complex (**Table 4**)  Proteins of the yeast proteasome conserved in humans and their functions in yeastUSP19USP28USP10USP8USP14USP21USP22USP46USP20USP15USP5USP7USP16PSMD14YOD1OTUD6BUCHL3PSMA6PSMA2PSMA4PSMA7PSMA5PSMA1PSMA3PSMB6PSMB7PSMB3PSMB2PSMB5PSMB1PSMB4PSMC2PSMC1PSMC4PSMC6PSMC3PSMC5PSMD2PSMD1ADRM1PSMD4PSMD3PSMD12PSMD11PSMD6PSMD7PSMD8
Genes (47): ADRM1 OTUD6B PSMA1 PSMA2 PSMA3 PSMA4 PSMA5 PSMA6 PSMA7 PSMB1 PSMB2 PSMB3 PSMB4 PSMB5 PSMB6 PSMB7 PSMC1 PSMC2 PSMC3 PSMC4 PSMC5 PSMC6 PSMD1 PSMD11 PSMD12 PSMD14 PSMD2 PSMD3 PSMD4 PSMD6 PSMD7 PSMD8 UCHL3 USP10 USP14 USP15 USP16 USP19 USP20 USP21 USP22 USP28 USP46 USP5 USP7 USP8 YOD1
